Source: Rummagene, which extracts columns of genes from supplementary tables. Genes are given as human symbols even where the study used another organism, and not in the table's order.

Genes (20): CCL5 CCR7 CD27 CD74 GNLY GZMB GZMH GZMK GZMM HOPX IFNG IL7R KLRD1 KLRK1 LAMP1 NKG7 PRF1 S1PR1 SELL TNF
Column: jciinsight-10-184048-s091.pdf-0-GZMA

Paper: PMC11949055
